Source: Rummagene, which extracts columns of genes from supplementary tables. Genes are given as human symbols even where the study used another organism, and not in the table's order.

Genes (389): GRIK5, HADHA, EFEMP2, CHCHD3, EEF2, NCOA3, DLAT, AP3S1, RPS8, VPS13A, TGM3, GANAB, TBL2, SRSF6, RAB13, PHLDA1, MYL6, AHNAK, SRSF7, HNRNPM, S100A9, CCT3, C3, TJP1, ACSBG2, LGALS3, KHSRP, ATP5F1A, MAP4, PLBD2, HAL, RPL7, RPS25, OGDH, ITIH4, RRBP1, EEF1D, SRSF3, PHGDH, SEC61G, S100A8, RPS12, PRDX1, ELF1, RALB, RPL6, EIF1, DECR2, ENO1, CORO1C, FGGY, HNRNPK, RPS5, DNAJA1, EFEMP1, UQCRQ, FRMPD3, CCT4, VIM, COX20, FN1, TTN, HSD17B4, YWHAG, SRSF1, RPS24, RPS28, TUBB, ALYREF, TRAF3IP3, RPS6, MCMBP, PDHX, AZGP1, GOLPH3, CFP, H1-4, ENO2, OCIAD2, JUP, RPL21, RPS15A, FGG, RPS3A, GTF2I, GRSF1, C8B, PYCR1, RPN2, RPS17, RAN, MVP, ATP5PB, G3BP2, NRAP, RPL10, RPL13, LGALS1, PGAM5, NPM1, RPL35A, AKAP9, C8G, RPL8, ASPH, SFXN1, MKI67, RNF41, LGALS4, LIMA1, SFPQ, STRAP, YWHAB, GRID2, RPL32, LYZ, PDHA1, RPS29, RPL26, RPL11, CASP14, VCP, SYNCRIP, VDAC2, DIO3, CBLN1, PABPC1, RPL12, PCBP4, YWHAE, RPL10A, COX4I1, OS9, LRPPRC, CPT1A, NUCLEOLIN, USP5, TPI1, NONO, UQCR10, H4C1, PPP4R4, LASP1, MRPS9, NDUFA10, RPS7, RPS19, RPL18A, SRP14, VPS13C, SASS6, EEF1A1, UBA52, HSPB1, KRT18, RPSA, RPL23A, SLC25A24, RPS14, COX5A, HADHB, RPS27A, RPL37, SLC25A3, TF, C1QB, RPS15, DDX4, ZNF473, RPS13, CFL1, SSR4, RPL28, AFG3L2, KPNB1, PPIA, UQCC6, HNRNPUL1, EIF5B, YWHAQ, SEC61B, HNRNPF, CFB, KPRP, GC, RPL30, CNBP, RAB10, AP3D1, RPL4, STOML2, TRPC4AP, RPL36, RPL26L1, MDK, NIFK, BPTF, COX6C, RPL35, UQCRC1, CRIP1, HNRNPAB, RPS20, AP2A2, UPF3B, NCKAP5, SBSN, PHB1, RPL34, ZC3H15, RPS9, DSP, HAX1, ALDOA, ZYX, DSG1, NIPSNAP2, PDIA6, S100A10, PLG, SRSF2, SLC25A11, YBX1, SLC19A3, HNRNPU, DHX9, HNRNPC, YWHAZ, HSPA8, FARSA, PLEC, RHOG, RPS16, SLC25A1, IFIH1, HNRNPA1, RPL31, APOB, H1-5, TBCD, PPFIA1, UQCRH, GSTK1, SFXN3, RPL27, TDG, MISP, SLC25A5, DNAJB11, SLC25A6, MDH2, FAU, RPL23, TGM2, FHL2, SLC25A13, CNTRL, DCD, PFKP, CCT7, TRA2B, FSIP2, MECP2, YWHAH, RPL36AL, FLNB, H1-2, HBA1, DRG1, RPL3, RPS18, SERPINH1, CAD, RPS10, CFAP92, RPLP2, TIMM8A, IGLL5, HSP90AB1, CALU, UTRN, MCU, EEF1G, PBRM1, PDHB, CCT2, MUC16, MTDH, HSP90B1, ADSL, LMNA, ACSL5, HIVEP1, COX5B, SEPTIN9, PCBP1, RPS4X, CALML5, KTN1, VDAC1, FGB, TMCO1, APOE, C1QA, CCT6A, CAVIN1, ITIH2, CTTN, C6, GRN, RPL27A, HSPA9, RPL14, THOC5, NDUFA13, RPS23, RPS3, ZNF254, RPS2, LRRC59, RPN1, RPL15, GLYR1, FLNA, CLPB, RPS11, RPL29, MYH13, CYSLTR2, RPL18, MT-CO2, PKP3, UQCRC2, TJP2, DNAJA2, FBLN1, MTHFD1, RABL6, CYC1, COX7A2, PKM, TIMM13, RPL22, DDX5, RPL19, PHB2, METTL17, RPL7A, PYCR2, POF1B, CDC42, ATP5IF1, SLC25A45, MRPS6, SDF2L1, NHERF2, JPH1, TBC1D4, ACADVL, AP3B1, DDOST, RPL9, ATP5F1B, SEPTIN7, CP, TIMM8B, HSPA5, TCP1, H1-0, PYM1, TUFM, RPL24, KRT6B, SLIRP, HAUS5, HSPD1, SERBP1, PLEKHA7, NDUFV1, SDHA, PDLIM7, RPL37A, RPLP1, RPL5, CANX, GAPDH, HMGA1, DDX21, ATP5F1C
Column: mmc4.xlsx-Table_S3-Gene_names

Paper: PMC12594208
